Gene lists read by software from the paper's tables and supplementary files (Rummagene). Names were converted to human gene symbols, whatever the organism studied; row order is not kept.

Genes (9): TNFRSF13B, LRBA, TNFAIP3, STAT3, STAT1, ICOS, NFKB1, C1S, CTLA4
Column: mmc1.docx-0-Gene_name
Caption: Supplementary Table 1

Paper: PMC10165659
